Source: Rummagene, which extracts columns of genes from supplementary tables. Genes are given as human symbols even where the study used another organism, and not in the table's order.

Genes (82): ABCC2, ABI3, ACE, ADAMTS17, ALPK3, ANKEF1, B3GNT6, BLNK, BRWD1, BTAF1, CA9, CATSPER2, CCDC88B, CD72, CENPK, CLIP1, CPNE1, CRIM1, DISC1, DNMBP, EPB42, ERGIC3, FAM184B, FIZ1, GH1, GOLGA7B, GOLM2, GOT1, GRAMD2A, HELLS, HTR7, ITGA2B, KCNH6, KIF11, LETM2, LYG1, LYG2, MAST1, NBN, NEO1, NLRP10, NTN1, OR11H6, OR13J1, OR6C65, OSTN, OTUD7A, PATL2, PIK3AP1, PPIP5K1, PPP1R12A, PRKCSH, PROM1, QTMAN, RIF1, RIMS1, RPAP1, RPS6KA4, SACK1C, SCN4A, SEC23IP, SEC24A, SEC31B, SLC22A24, SLIT1, SMARCAL1, SMC4, SORD, SOS1, SPG11, STRADA, TBC1D12, TCTN3, TEP1, TLN1, TRPC4AP, TTC23, UBP1, WDR74, ZBED11, ZNF274, ZNF581
Column: 12864_2018_4877_MOESM5_ESM.xlsx-Tabelle1-Gene_symbol
Caption: mutant genotypes in the Shetland ponies resulted in only two single nucleotide variants (SNVs), NC_009144.2:g.10**5**  Functional classification of genes. Variants identified in ROH regions in the two Miniature Shetland ponies and one standard sized Shetland pony, which were estimated to be deleterious (SIFT prediction) were investigated for their genomic positions in genes. In addition, variants, which showed an exclusively homozygous mutant genotype in all three Shetland ponies, were added to the analysis. Human orthologue genes were functionally classified using DAVID Functional Annotation Tool. (XLSX 23 kb)

Genes (360): AAMDC, ABCC2, ABCD4, ABI3, ACE, ADAMTS17, ADAMTS20, ADPGK, AGBL2, AKAP8, AKAP8L, ALPK3, ANKEF1, ANKRD2, APBA2, ARHGEF39, ARIH1, ASCC3, ASH1L, ATOSB, ATP10A, ATRNL1, AZI2, B2M, B3GNT6, BACE1, BEST3, BIRC6, BLNK, BLOC1S2, BNC1, BRD4, BRWD1, BTAF1, C17orf78, C19orf53, C2orf42, C4orf46, CA9, CAMLG, CAND1, CARD19, CARM1, CATSPER2, CC2D2A, CCDC106, CCDC47, CCDC88A, CCDC88B, CCNB1IP1, CCT2, CD72, CD82, CDAN1, CDK12, CENPK, CEP126, CEP250, CEP350, CEP41, CHRM1, CLIP1, CLYBL, CMKLR2, COL12A1, COL6A1, CPNE1, CRIM1, CRTAC1, CUTC, CYB561, CYP26A1, DDX42, DIAPH1, DIP2A, DIS3L2, DISC1, DNAJC10, DNMBP, DNTT, DUOX1, DUOX2, DUOXA1, DUOXA2, EEF1B2, EHD4, EIF5B, ELAVL3, ELL3, ENTPD7, EPB42, EPHX4, EPOR, ERGIC3, ERP29, ESRRA, ETAA1, ETFDH, EXOSC10, FABP12, FABP4, FAM117A, FAM171B, FAM184B, FAM227B, FANCG, FBXL2, FBXL5, FBXL7, FIZ1, FNBP4, FNIP1, FOCAD, FREM2, FREM3, FTSJ3, GALK2, GCDH, GEN1, GET1, GH1, GNPTAB, GOLGA7B, GOLM2, GOT1, GRAMD2A, GRIP1, GRN, GSTCD, HCN3, HECTD4, HELB, HELLS, HHEX, HOGA1, HOXB5, HOXB6, HOXB7, HOXC10, HOXC11, HOXC13, HOXC4, HOXC9, HPS1, HTR7, ICAM2, IER2, IKBKB, INTS12, IPO11, IRAK3, ITGA2B, KAT6A, KCNH6, KCNK4, KIF11, KLHL29, KMT2E, KPNA4, KY, LCA5L, LCOR, LEPROTL1, LETM2, LIPA, LMO7, LOXL1, LRRC28, LRRC57, LRRN3, LYG1, LYG2, MACC1, MAP1A, MAP3K3, MAPDA, MARS2, MAST1, MCEE, MCM3AP, MGA, MLXIP, MPHOSPH10, MRC2, MRI1, MSGN1, MSRB2, MSTO1, MTMR10, MYH7B, MYO9A, NAA25, NARS2, NBN, NCAPD3, NEB, NEO1, NINJ1, NIPBL, NKX2-3, NLRP10, NMI, NOC3L, NPR2, NR2E3, NRG4, NTN1, NUP155, NUP160, NXF1, OPRK1, OR11H6, OR13D1, OR13J1, OR4K2, OR6C3, OR6C65, OR6C74, OSBPL10, OSTN, OTUD7A, PAFAH1B2, PARP2, PARP6, PATL2, PCDH8, PCDHGC5, PCNT, PDIA3, PHOSPHO1, PIK3AP1, PKD2L1, PKHD1L1, PLAG1, PLCE1, PPIP5K1, PPP1R12A, PPP1R3C, PRDX5, PRKCSH, PRKDC, PROM1, PRR29, PRTG, PSMC5, PTF1A, PYROXD2, QRSL1, QTMAN, R3HCC1L, RAB11FIP5, RAD23A, REV1, RGL3, RIF1, RIMS1, RPAP1, RPS6KA4, RSF1, RUSC2, RXFP1, SACK1C, SCAPER, SCN4A, SEC23IP, SEC24A, SEC31B, SESN3, SGMS2, SH3GL3, SHF, SLC10A5, SLC16A7, SLC22A24, SLC22A6, SLC22A8, SLC28A2, SLC30A4, SLIT1, SMARCA4, SMARCAL1, SMARCD2, SMC4, SNAP23, SORBS1, SORD, SOS1, SOX6, SPAG4, SPATA31G1, SPG11, SPTBN5, SRPK2, SRRM1, ST18, STAM2, STAMBP, STOML2, STRADA, STRC, STT3B, STX5, STXBP4, SWSAP1, SYNM, TAC4, TBC1D12, TCTN3, TDRD3, TECTA, TEP1, TESK1, TGM5, TGM7, TIA1, TLK2, TLN1, TMEM179B, TMEM223, TMEM62, TMPRSS11B, TP53BP1, TP53I11, TRIM69, TRPC4AP, TSPAN18, TTBK2, TTC23, TTC5, TTC9C, TTPA, TYRO3, UBP1, UBR1, UBTD1, USP40, VPS26B, VPS54, VWA8, WDR72, WDR73, WDR74, WNK2, YIPF2, YJEFN3, YJU2B, YTHDC1, ZBED11, ZEB2, ZFAND1, ZIM2, ZNF106, ZNF274, ZNF581, ZNF592, ZNF622, ZNF653, ZNF784, ZSWIM2, ZSWIM4
Column: 12864_2018_4877_MOESM4_ESM.xlsx-Tabelle1-Gene_symbol
Caption: In total, 136**4**  Results from variant effect prediction analysis. All genetic variants with predicted high or moderate effects in shared Shetland pony ROH regions were evaluated for their effects, potential amino acid change and SIFT predictions. (XLSX 111 kb)

Paper: PMC6019228
